Gene lists read by software from the paper's tables and supplementary files (Rummagene). Names were converted to human gene symbols, whatever the organism studied; row order is not kept.

Genes (7): AKR1B1 MMP2 MMP9 MYL9 SLC2A1 SLC2A4 SLC4A3
Column: irnf-39-1358180.nxml--Genes
Caption: in Table 1. We have shown the mean methylation levels of each gene in **Table 2**  The spearman correlation results between proteinuria level and the methylation levels of target genesTIMP-2AKR1B1SLC2A1SLC2A4MYL9MMP-2MMP-9SLC4A3

Paper: PMC6446175
